Paper: PMC5524210
Source: Rummagene, which extracts columns of genes from supplementary tables. Genes are given as human symbols even where the study used another organism, and not in the table's order.

Column: v1.xml-Table_2-Case
Genes (24): ABL2, ATRX, EPHA10, EPHA8, EPHB1, ERBB2, GLI3, GNAS, JAK3, KDM6A, KMT2A, NOTCH1, NOTCH2, NTRK3, PDGFRA, PIK3R1, PIK3R3, PTPN11, RB1, RET, RICTOR, RNF43, TEK, TP53

Column: v1.xml-Table_2-Gene
Genes (7): ARHGAP26, ASXL1, EPHA8, ERBB4, KRAS, NKX2-1, PAX5
